Paper: PMC5758585
Gene lists read by software from the paper's tables and supplementary files (Rummagene). Names were converted to human gene symbols, whatever the organism studied; row order is not kept.

Column: DataSheet1.XLSX-Hoja1-Unnamed_2
Caption: ProteinScape™ 3.1 software (Bruker) for data grouping and protein identification via Mascot program version **2**  Click here for additional data file
Genes (219): ABLIM1 ACTBL2 ARGLU1 ARHGAP11A ARPC3 ARPC5 ATP5F1C ATP5F1D BAG2 BANF1 BCL7B BCLAF1 BOLA2 C1QBP C1orf35 CAPRIN1 CAPZA1 CAPZB CCT4 CD2BP2 CD59 CEP131 CGN CLCF1 CNBP CNN2 CORO1C DBN1 DDX17 DDX3Y DDX5 DHX9 DMTN EEF1A1 EEF1B2 EIF2S3 ELAVL1 EWSR1 FKBP1A FLII FLNA FUS G3BP1 G3BP2 GALK1 GLIPR2 GMFB GNA13 GSN H1-10 H1-4 H2AJ H2AZ2 H2BC11 H2BC12 HBA1 HMGB2 HNRNPA3 HNRNPDL HNRNPF HNRNPL HSP90AA1 HSP90B1 IK ILF3 INA KHDRBS1 KHSRP LCK LIMA1 LMO7 LRRFIP2 LUC7L LUC7L2 MAP4 MATR3 MAX MBNL2 MICAL3 MYH10 MYL12A MYL6B MYO18A MYO1B MYO1D MYO1G MYO5A NAP1L1 NASP NINL NOLC1 PA2G4 PABPC1 PAWR PCBP2 PCM1 PDLIM1 PFDN2 PHF5A PHGDH PNN POLDIP3 PPP1CC PPP1R12A PPP1R9B PPP6R1 PRPF19 PSMB4 PSMD9 PSPC1 PTMA PYCR1 PYCR2 RACK1 RALY RBM14 RBM4 RCC1 RCC2 RNPS1 RPL10 RPL10A RPL11 RPL13 RPL14 RPL18A RPL19 RPL23 RPL23A RPL24 RPL26 RPL27 RPL27A RPL28 RPL3 RPL30 RPL32 RPL34 RPL35 RPL36 RPL36A RPL38 RPL5 RPL7 RPLP0 RPLP1 RPN1 RPS11 RPS13 RPS14 RPS15 RPS16 RPS17 RPS19 RPS20 RPS24 RPS26 RPS27 RPS28 RPS3 RPS3A RPS4X RPS5 RPS6 RPS8 RTRAF RUNX1 S100A9 SARNP SERBP1 SF3B2 SH3BGRL SHMT2 SLC3A2 SMN1 SMTN SNRNP200 SNRNP70 SNRPD1 SNRPD3 SON SPECC1L SPTAN1 SPTBN1 SRP14 SRP9 SRRM1 SRRM2 SRSF1 SRSF10 SRSF2 SRSF4 SRSF5 SRSF6 SRSF9 STIP1 SYNCRIP TCOF1 THRAP3 TIMCC TKT TMOD2 TMOD3 TMPO TPM1 TPM3 TPM4 TRA2B TUFM U2AF1 U2AF2 VDAC1 WDR1 WNK1 XRCC6 YTHDF3 YWHAB YWHAQ ZC3H11A
